Gene lists read by software from the paper's tables and supplementary files (Rummagene). Names were converted to human gene symbols, whatever the organism studied; row order is not kept.

Genes (9): ADA, CCL2, CCL3, CCL4, COXFA4L3, IL1B, SLC39A8, SOD2, THBS1
Column: DataSheet1.docx-0-Gene_Name

Genes (209): ACSL1, ACSL5, ACTR3, ADA, ADAMDEC1, ADGRE1, AHR, AKT1S1, ALCAM, ANPEP, ANXA2, ANXA5, APOBEC3A, APOL3, ATF3, ATF5, ATP13A3, ATP2C1, BCL3, BID, BIRC3, C1orf122, CARD16, CASP1, CASP4, CCL2, CCL3, CCL3L3, CCL4, CCL4L2, CD40, CD44, CD48, CD74, CFP, CHST2, CLEC4E, COXFA4L3, CRIM1, CXCL16, CXCL8, CYB561A3, CYP27A1, DAPK1, DMXL2, DNAJB6, DOCK4, DRAM1, DSE, EFHD2, EHD1, EIF1, EIF1AX, EIF4G2, EIF5A, EMP3, ETV5, ETV6, FERMT3, FEZ1, FFAR2, FLNA, FTH1, GAPT, GAS7, GK, GPR35, GPR68, GPR84, GSAP, HCK, HIF1A, HINT1, HLA-DPA1, HLA-DPB1, HLA-DQA1, HLA-DQA2, HLA-DQB1, HLA-DRA, HLA-DRB1, HLA-DRB5, HNMT, HS3ST1, IDO1, IER3, IFNGR2, IL1B, IL2RG, IL4I1, IL7R, INSIG1, IRAK3, KMO, KPNB1, KYNU, LACC1, LILRB1, LILRB2, LILRB4, LMNA, LPXN, LRRC25, LYN, MAP3K8, MARCKS, MARCKSL1, MCTP1, MGLL, MLLT6, MMP14, MMP9, MPEG1, MS4A7, MT1X, MT2A, MX1, MX2, MYDGF, MYOF, NAMPT, NECTIN2, NFKB1, NFKB2, NFKBIA, NIBAN1, NINJ1, NLN, OPTN, ORAI1, PDCD5, PDE4DIP, PEA15, PFN1, PHLDA1, PID1, PIK3AP1, PIK3R5, PLAUR, PNRC1, POU2F2, PPIF, PRELID1, PSMA3, PSMC4, PSME2, PSTPIP2, PTGER2, PTGIR, PTPRC, PTPRJ, PTX3, QPCT, RAB5A, RAN, RAP1B, RASSF4, RCOR1, RELB, RGL1, RHOQ, RHOU, RNF144B, RNF19B, S100A12, S100A8, S100A9, SAMSN1, SDC2, SDF2L1, SEC61B, SEC61G, SEMA4A, SERPINA1, SERPINB9, SGTB, SLAMF7, SLC2A6, SLC39A8, SLC43A3, SLC7A11, SMCO4, SNX9, SOCS3, SOD2, SPI1, SQOR, SRC, SRI, STEAP4, THBS1, TIFAB, TMEM138, TMEM176A, TMEM176B, TNFAIP3, TNFAIP6, TNFAIP8, TNFRSF18, TNFRSF4, TNIP1, TUBA1C, TXN, TYMP, UBE2Z, UGCG, VASP, VIM, VMO1, WTAP
Column: Table1.xls-ClassicalMonocyteDEGupreg-Unnamed_0

Genes (262): ABCC5, ACP5, ADA2, AHNAK, AKAP13, ALDH1A1, AMDHD2, ANKH, ANXA4, AP1B1, AP2A2, APLP2, APOBEC3C, ARHGAP4, ARID3A, ASAH1, ASGR1, ASRGL1, ATG4C, ATM, ATP5IF1, ATP6AP1, ATP6V0D1, BCAP31, BLVRB, BNIP3L, BRI3, BRI3BP, BTG1, C1orf162, CALM2, CALM3, CAMK1, CAMK1D, CAT, CCR2, CD180, CD300LF, CD302, CD4, CD9, CEBPA, CELF2, CHLSN, CLEC12A, CLEC7A, CNPY3, COMMD6, CORO1A, COX5B, CPVL, CREG1, CRTAP, CSF1R, CSF3R, CTSC, CTSD, CTSS, CXCR4, CYFIP1, CYP1B1, DAB2, DHRS9, DNASE2, DPEP2, DUSP1, DUSP23, EGR1, EIF4EBP1, ERP29, F13A1, FAM120A, FAM13A, FCGR2A, FCGR2B, FCGR3A, FCGRT, FES, FLI1, FOS, FOSB, FOXN3, FRMD4B, FUCA1, FXYD5, GAA, GCNT1, GGA2, GGTA1, GIMAP4, GLB1, GLIPR1, GLMP, GMFG, GNAI2, GNAS, GNB4, GNPDA1, GNS, GPCPD1, GPNMB, GPR34, GPX1, GRAMD4, GRK2, GRN, GSTK1, H1-10, HEXA, HEXB, HGF, HLA-DMB, HMGB1, HMGB2, HMGN2, HMOX1, HOMER3, HSD17B4, HVCN1, ID3, IDH1, IER2, IER5L, IL17RA, IL6R, IQGAP2, ITGB5, ITM2B, IVNS1ABP, JAML, JPT1, JUN, JUNB, KCNAB2, KCNK6, KCTD12, KIAA0930, KLF2, KLF4, LAMTOR2, LAMTOR4, LAT2, LGMN, LIPA, LRP1, LRPAP1, LSP1, LY86, MAF, MAP3K2, MBP, MEF2A, MEF2C, MGAT1, MGAT4A, MIS18BP1, MNDA, MPP1, MRC1, MS4A6A, MYO5A, NAA38, NAIP, NDFIP1, NPL, NTAN1, NUDT1, NUP214, NUPR1, OGFRL1, OSBPL1A, OTULINL, PECAM1, PLCB2, PLD3, PLEKHA2, PLXDC2, PMP22, PRAM1, PTMS, PYCARD, RAB11FIP1, RAB31, RAP2B, RBMS1, RBP7, RESF1, REX1BD, RHOB, RNASE1, RNASE6, RNASET2, RNF13, RNF130, RNF166, RNPEP, RNPEPL1, RPL23, RPS27L, RXRA, S100A4, SAMHD1, SARAF, SAT1, SCARB2, SCPEP1, SDS, SECTM1, SELENOP, SELPLG, SH3KBP1, SLC11A1, SLC27A1, SLC35F6, SLC37A2, SLC7A8, SLCO2B1, SNX18, SNX29, SORL1, SPINT2, SSBP4, STAB1, STMN1, STX10, SYK, TBXAS1, TENT5A, TGFBI, TGFBR1, TIAM1, TIMP2, TLR7, TMEM14C, TMEM160, TMEM219, TMT1A, TNFSF12, TNRC6B, TPCN1, TPT1, TREM2, TSC22D3, TSPAN4, TSPO, TTC7A, TTYH3, TXNIP, VAMP5, VAMP8, VCL, VEGFB, VKORC1, VSIG4, VSIR, WWP1, YPEL3, YWHAH, ZFHX3, ZFP36L2, ZNF385A, ZYX
Column: Table1.xls-ClassicalMonocyteDEGdownreg-Unnamed_0

Paper: PMC12835401
